Paper: PMC5757493
Gene lists read by software from the paper's tables and supplementary files (Rummagene). Names were converted to human gene symbols, whatever the organism studied; row order is not kept.

Column: ott-11-221.nxml--Gene
Caption: to 135-fold, while 49.8% were downregulated (decrease ranging from two- to 130-fold) (Figure 1). **Table 2**  Differentially expressed genes in NCI/ADR-RES cells relative to OVCAR-8: top 20 up- and downregulated genesGALCSEMA3DABCB1CALHM3ITGB4FGFBP1LAMA4SLPINID2AHSGFBXL16PTGDSCST6TACSTD2DCDC2FAPSCN2BNUPR1PCLOTNNT2UCA1HABP4CPT1CEDN1MYRIPZNF781CDH13ANXA8L2ZNF542OR4D6ZC4H2FBLL1OR8B8LOC643201SRGNRBM23OR7E91PZNF699LOC650293OR7G1
Genes (9): ACSL4, CPT1B, CPT1C, CPT2, CYP27A1, FABP3, MMP1, PLTP, SCD

Column: ott-11-221.nxml--Gene_symbol
Genes (34): ABCB1, AHSG, ANXA8L1, CALHM3, CDH13, CPT1C, CST6, DCDC2, EDN1, FAP, FBLL1, FBXL16, FGFBP1, GALC, HABP4, ITGB4, LAMA4, MYRIP, NID2, NUPR1, OR4D6, OR7G1, OR8B8, PCLO, PTGDS, RBM23, SCN2B, SEMA3D, SLPI, SRGN, TACSTD2, TNNT2, ZC4H2, ZNF699
